Source: Rummagene, which extracts columns of genes from supplementary tables. Genes are given as human symbols even where the study used another organism, and not in the table's order.

Genes (35): MEST, PAPPA, TRAF6, MBP, SGK1, PYCR1, TMEM184A, DMC1, RBL2, MED31, TEX12, CNTN4, HNRNPD, NXPE2, DONSON, ATG9A, GABARAPL1, ZNF175, DIO2, SPTLC2, RIBC2, H3C11, RBM38, BMAL1, VASN, PTPRG, RCOR3, ATP4B, NDUFAF1, ZNF239, FYRD1, ENTPD6, SLC16A10, ASL, ZNF594
Column: 12931_2016_Article_346.nxml--Symbol
Caption: Biochemistry of small molecules; Transport of molecules; Cell morphology; Function and cell maintenance. Table **3**  List of genes with changed expression that are significantly (p < 0.01) over- and under-regulated in patients with NSCLC exposed to wood smoke versus tobacco (five IPA biological functions categories)Upregulated genesHIST1H3IDONSONENTPD6RIBC2VASNASLDMC1ATP4BMESTTMEM184AATG9APYCR1RBM38HNRNPDZNF239Downregulated genesSPTLC2TBRG1ZNF175ZNF594TEX12SLC16A10GABARAPL1PAPPAMED31NDUFAF1CCDC144NLCNTN4NXPE2RCOR3SGK1PTPRGDIO2RBL2ARNTLTRAF6MBP

Paper: PMC4839084
